Source: Rummagene, which extracts columns of genes from supplementary tables. Genes are given as human symbols even where the study used another organism, and not in the table's order.

Genes (52): PGM3, SMARCAL1, FOXN1, KRAS, CFD, STAT1, CSF3R, THBD, ARHGEF1, C6, TREX1, STXBP2, FANCC, IL18BP, CD3D, RASGRP1, TNFSF12, CD70, POLD1, NCF4, NSMCE3, CFP, NHP2, AICDA, SKIC2, IFNGR2, C1QC, FAS, ERBIN, LRBA, IRF2BP2, ITGB2, DNASE1L3, MTHFD1, PRKCD, TNFAIP3, SBDS, COL7A1, UNC93B1, IL36RN, GUCY2C, PTPRC, IL10RA, CARD9, HYOU1, TCIRG1, BLM, RFXAP, MCM4, CYBC1, RNF31, WIPF1
Column: 12882_2022_2868_MOESM2_ESM.doc-0-ACD
Caption: Additional file 2: Supplementary Table 1. Genes which were sequenced in the study

Genes (50): RBCK1, NCSTN, SEC61A1, MVK, CARMIL2, IRF3, AIRE, ARPC1B, DBR1, COLEC11, C1R, SMARCD2, LYST, POLD2, IL6, CD3E, RAB27A, CFH, TRIM22, FASLG, PIK3CD, IL1RN, BLNK, CFTR, TNFRSF11A, WRAP53, CD79A, IL10RB, ITK, FOXP3, STAT2, ERCC4, TCN2, DNASE2, NLRC4, OAS1, PRKDC, TAP1, UNG, SLC29A3, C7, FANCD2, LACC1, HAVCR2, TICAM1, ICOS, TOP2B, MEFV, RHOH, CTC1
Column: 12882_2022_2868_MOESM2_ESM.doc-0-ACP5
Caption: Additional file 2: Supplementary Table 1. Genes which were sequenced in the study

Genes (50): MYD88, MOGS, COPA, MAD2L2, FANCE, ATM, FAT4, RIPK1, USB1, RORC, PSEN1, CHD7, PIK3R1, POLE, BRCA1, CASP10, AK2, CD3G, ORAI1, NFAT5, STAT3, TRNT1, XIAP, CD79B, TP53, TAP2, ERCC6L2, C8A, DNMT3B, DCLRE1B, CTLA4, REL, IL6R, SNX10, IRF4, SEMA3E, RAC2, NLRP1, ICOSLG, HAX1, FPR1, IL12B, TINF2, JAGN1, CFHR1, LAMTOR2, C1S, TNFRSF13B, SLC35C1, IL21
Column: 12882_2022_2868_MOESM2_ESM.doc-0-ACTB
Caption: Additional file 2: Supplementary Table 1. Genes which were sequenced in the study

Genes (51): ATP6AP1, DCLRE1C, C2, TPP1, IFIH1, TERT, CORO1A, IRF7, FANCF, NLRP12, RPSA, IGLL1, ALPI, RELA, MAGT1, IL6ST, CTPS1, HELLS, SKIC3, TAPBP, NFE2L2, XRCC2, RAD51, POLE2, PSENEN, EXTL3, IL12RB1, JAK1, SP110, LAT, SERPING1, MYSM1, STAT5B, USP18, OSTM1, C8B, TIRAP, SLC37A4, IL21R, G6PC3, CASP8, MRE11, CD81, CFHR2, PLCG2, FCGR3A, BRCA2, CIB1, TNFRSF13C, CD40, DOCK2
Column: 12882_2022_2868_MOESM2_ESM.doc-0-ADA
Caption: Additional file 2: Supplementary Table 1. Genes which were sequenced in the study

Genes (51): G6PD, SLC39A7, MALT1, NFKB1, NLRP3, CD40LG, NBAS, CD8A, DOCK8, CTSC, RNASEH2A, IRF8, CR2, LCK, SPINK5, IFNAR1, IKBKB, STIM1, IL7R, IL23R, OTULIN, TPP2, B2M, JAK3, RIGI, FCHO1, BRIP1, CFHR3, MRTFA, FANCG, SH2D1A, TLR3, RAD51C, FAAP24, RELB, CIITA, VPS13B, C3, HMOX1, TNFRSF1A, PLEKHM1, PSMB8, POLR3A, IL12RB2, CCBE1, RTEL1, TTC7A, C8G, ZAP70, TFRC, AP1S3
Column: 12882_2022_2868_MOESM2_ESM.doc-0-ADA2
Caption: Additional file 2: Supplementary Table 1. Genes which were sequenced in the study

Genes (52): EFL1, NOD2, HPS1, IRF9, INO80, CD19, MS4A1, IFNAR2, BACH2, CD46, IL17F, RAG1, TYK2, BTK, IKBKG, TBK1, SPPL2A, POLR3C, CFHR4, SAMD9, NCOR2, ZBTB24, CXCR4, C4A, SH3BP2, AP3B1, CSF2, RFWD3, VPS45, IL2RA, PMS2, NBN, TGFB1, LIG1, TMC6, STK4, MAP3K14, C9, DEF6, FANCI, RNASEH2B, FADD, PSMG2, PALB2, GATA2, CDCA7, TNFRSF4, SLC46A1, CLCN7, FCN3, KDM6A, NFKB2
Column: 12882_2022_2868_MOESM2_ESM.doc-0-ADAM17
Caption: Additional file 2: Supplementary Table 1. Genes which were sequenced in the study

Genes (52): ISG15, TRAF3, SAMD9L, IL2RB, MSH6, MASP1, IKZF1, PARN, BCL10, TNFRSF9, PSTPIP1, CLEC7A, ELANE, KMT2A, CFHR5, PNP, C1QA, CD247, NFKBIA, DKC1, TMC8, STN1, FANCA, GFI1, CYBA, IL17RA, UBE2T, CARD11, LIG4, NOP10, NCF1, SRP54, C4B, RNASEH2C, AP3D1, FANCL, HPS4, CEBPE, ZNF341, POLR3F, CSF2RA, SLC7A7, CD55, SH3KBP1, IRAK1, TGFBR1, RAG2, TBX1, IFNG, WAS, RFX5, FERMT1
Column: 12882_2022_2868_MOESM2_ESM.doc-0-ADAR
Caption: Additional file 2: Supplementary Table 1. Genes which were sequenced in the study

Genes (51): POLA1, RFXANK, PEPD, GINS1, MASP2, TRAF3IP2, CLPB, IRAK4, SRP72, TCF3, CD59, IFNGR1, NRAS, HPS6, C1QB, RNF168, C5, KMT2D, FANCB, CYBB, IL10, TNFSF11, PRF1, CARD14, CSF2RB, CFI, SAMHD1, RANBP2, FERMT3, EPG5, WDR1, MSN, APOL1, NCF2, PTEN, NHEJ1, SLX4, LPIN2, ITCH, STX11, UNC13D, DNAJC21, CD27, IL17RC, IL2RG, TGFBR2, STING1, BCL11B, SHARPIN, CFB, FANCM
Column: 12882_2022_2868_MOESM2_ESM.doc-0-ADGRE2
Caption: Additional file 2: Supplementary Table 1. Genes which were sequenced in the study

Paper: PMC9284761
